Paper: PMC11831233 (part 3 of 20)
Gene lists read by software from the paper's tables and supplementary files (Rummagene). Names were converted to human gene symbols, whatever the organism studied; row order is not kept.

Column: NIHMS2052781-supplement-4.xlsx-LNCaP95_311_Both_in_CPSF1sh-DPAC_both_genes_for_LNCaP95
Genes (302): CCAR1, ATP1B1, PPP4R2, PNISR, KATNBL1, FOS, UBE2B, JAG1, DCUN1D4, LIN54, RMND5A, MLEC, EMP2, BICD1, NCAPG, ARRDC4, TARBP1, BFAR, YPEL5, RAB35, HNRNPK, NSD1, CSNK1G1, HMGN2, LRRN1, USP45, DYRK1A, CAMK2N1, DSTYK, QDPR, ARHGAP28, CCND1, CA5B, RAD50, AZIN1, EXPH5, CREBZF, DCTN2, ZBTB16, ELP1, PRRC2B, IQSEC1, PIAS1, TMEM50B, CFAP44, SERPINE2, LAMTOR3, IREB2, RPS29, ZZZ3, VAPA, CD46, IFNAR1, DDX31, ZNF138, ZC4H2, EPDR1, FAM168B, NSUN6, ZNF100, FBXL17, NAA25, H3-3B, PPP1R13B, MIA3, N4BP2L2, TCFL5, INTS6, CPEB4, AGPAT5, BBIP1, ATP6V1G1, KLHL24, CNBP, CD59, RND3, UBAP2L, HMGB3, VAMP4, OTUD5, ABCB7, PTP4A1, USP9X, TENT5A, HDAC4, ZMAT1, NCK1, TC2N, PITPNA, UBE2G2, FKBP3, CALU, GNB4, LTA4H, TACC1, FAM81A, SNX13, ADNP, BHLHE40, EFNB2, C1RL, ANKRD36B, ATP10A, CCDC6, WWC1, CLEC2D, CENPN, UBL4A, SCYL2, ZDHHC21, ACACA, DYNLL2, ELOA, HIPK2, MBOAT2, GTF2H1, REV3L, RNF44, ZNF697, ADIPOR1, FOXO3, KLHL21, LAMP2, SMU1, MAF, PGAP6, MED14, BDH2, TFPI, ASPM, NEFL, SMC2, NEDD4L, KDELR2, ATP6V1C1, TMCC1, DDR2, PAFAH1B1, ACAD8, TNPO1, SRSF8, PCMTD2, GPBP1, DCUN1D1, FOXO3B, SPOPL, POU2F1, SEC23A, ACBD5, PITHD1, MYO1B, UGDH, RIMKLA, H2AZ2, MAPK1IP1L, RAB3IP, HOOK1, KIF5B, TSR2, SREK1IP1, STX6, NRP1, MCFD2, GPATCH2, EPCAM, WNK1, TMEM164, ATF1, VDR, MBNL3, DHX57, SMC5, MICU2, MEX3D, RDH11, MALT1, KDSR, HERC2, DENND1B, PTPN4, KRCC1, DIAPH2, NLN, AP1S2, NDUFS1, HSPA13, PRPF40A, SCP2, AP1G1, SPTY2D1, GTF3C4, CIP2A, DPH3, FAM133B, SRP19, LPGAT1, CANX, PSPH, QKI, LRRC47, PBRM1, IGFBP5, ARPP19, BAG3, CRTAP, EXOC5, BCL10, UQCC6, TNFAIP8, XTBD1, ATG12, FGFR1OP2, LOX, ELF3, RAB11FIP1, ERGIC2, LAMC1, OGFRL1, DOCK7, ANK3, KLHL36, TMEM245, TIMM10B, GOLPH3L, INSIG2, TXNL1, SMKR1, DHX9, USF3, MCTP2, CHMP5, ENPP4, ZBTB20, DNAAF10, RALGAPB, LSM14A, TENT2, DLG3, MEIS1, SOX4, TOR1AIP2, TRIM22, STC2, MAX, TMEM39A, SEC62, RNF187, SRPK1, RHOU, C11orf58, GOLGA8B, HNRNPD, LACTB2, UBA3, PGM3, MAP2K6, LETM1, CNP, SERBP1, OGFOD3, CDC42, POLR1D, FAM107B, LZIC, ZBTB41, ASF1A, GEN1, SBNO1, TMEM100, AK2, CALM1, MARK2, SMIM15, JUND, PDE12, KLF6, MAPK8, FAM111B, EPHB2, RNF115, ZNF740, USP54, RNF111, ANKRD50, ZBTB10, USP7, ODR4, ZNF471, EP300, SHCBP1, USP40, CCND2, DTWD1, NADK, MAP3K2, GPR180, MAP2K4, ENSA, HNRNPA0, KDM5C, MEF2D, DUSP16

Column: NIHMS2052781-supplement-4.xlsx-LNCaP95_283_LengthenedinCPSF1sh-DPAC_Lengthened_genes_for_LNCaP95
Genes (272): FLCN, PUM2, AKAP12, CENPF, MAP4, EPC2, ACADL, BNIP3, TIGAR, LRRC37A3, EFHD2, SLAIN2, PDAP1, PNPT1, RPP30, CHTOP, RIOK3, CHKA, CCDC71L, ZNRF3, PPP1R3F, FBXO42, RPRD1A, RPP14, ARF6, DPF2, MLLT3, PDCD2, GPAT4, ZNF510, SEPHS1, ACTR10, DNAJB1, WDR26, CFAP69, TECPR2, PSMD8, ZC3HAV1, FOXK1, USP28, FXYD3, RAB1A, NONO, LEPROT, ATL3, NR2C1, STC1, CRLS1, ARHGAP6, IBTK, MRPL30, POC1A, PELO, SIN3A, CGGBP1, PDXK, ERCC8, CLYBL, RAN, NOL9, UTP25, LIMCH1, PSMD12, KIF24, ACAD9, LRP8, ELOB, BLOC1S4, F11R, ZMYM4, NFIA, ELL, STOX2, FMR1, AHI1, CASK, NUTF2, DRAM2, TLCD5, CHD6, SGCB, KLF11, ATPSCKMT, FAS, NEBL, ENY2, ZNF618, WDR37, LGALSL, PRELID3B, ZNF547, TMEM120A, SKIL, MARVELD3, HOXB13, ANKH, ZFTRAF1, LMO4, PPP1R2B, FZR1, CBFA2T2, PNPLA2, SAR1A, PIAS2, AVL9, TBC1D9, ARL4A, PPP6R3, MFAP3L, APOLD1, ATP11C, ZNF200, EZR, GCOM1, MAPKAP1, TOMM40L, PATJ, CERS6, AZI2, OTUD1, LMNA, TMEM33, PRDM2, ITGB1BP1, LRP3, STK38L, BNIP2, IRF6, RNF214, IQCK, PPP2R2C, ESYT2, EEF2K, OGT, YIPF6, SIKE1, SLC7A11, ZNF350, ZC3H14, SLC25A12, SEC22A, SC5D, MSRB2, EXOC7, OXNAD1, SPRING1, C1orf21, KIAA1549, TMEM179B, KLF3, IPO5, TRERF1, RFX3, UFSP2, SLC60A1, PIM1, BMS1, NUP107, PTEN, DCP1B, IL6ST, FAM110C, ATP2C2, SLC35F5, ERO1A, TMEM237, SRSF11, GOLGA3, WDR36, METAP2, ZNF124, RANBP2, CLINT1, EIF5B, XPOT, CNTNAP2, RPL28, PLXDC2, RHPN1, LRRCC1, MBD1, C17orf75, HGSNAT, AGFG1, PEX6, MTFMT, PPIL6, BAG2, NFS1, FOXA1, RETREG2, RBM3, KCNRG, ARHGEF19, ZNF207, BIRC2, OVOL1, KIF1B, PRMT2IP, ITPR2, CDC42EP3, MDM2, VPS35L, MTSS2, NOTCH1, SYNRG, ZDHHC2, VANGL1, CANT1, CHM, ALG2, PTPN14, ELP3, LYRM7, TMEM184A, ALG9, LPP, WDR41, RPL7L1, GRPEL1, BMPR2, NCAPH, SEC14L2, ZSWIM7, DUSP10, DDRGK1, HDLBP, PTPRE, ZNF148, SMCHD1, ZNF101, NSUN3, GNPNAT1, BAIAP2, FLNB, TNRC6A, COL4A5, JMY, MRPS16, NUDT16, ACOX1, TMEM97, EFCC1, LMF1, CYRIA, RNF213, SLC25A46, CAND1, RER1, RUMY3, FAM107B, STEAP3, EXT2, JMJD1C, TRIM27, JTB, TEX30, PCNX4, PDS5B, C1orf52, PPP1R3B, DGKH, SRP68, HUS1, SPA17, ZNF33B, MAP3K20, MSRB3, BRI3BP, SPATA33, PROSER1, GRK3

Column: NIHMS2052781-supplement-4.xlsx-22Rv1_32_Shortened_in_CPSF1sh-DPAC_Shortened_genes_for_22Rv1
Genes (30): IAH1, PROM2, FAM50B, TATDN1, TIMCC, HSPBP1, DLGAP5, GET4, MYH9, ITGB5, MARCKSL1, RPIA, TUSC2, POP1, TEX2, MLEC, MXD4, CNOT7, ZRANB2, OAZ1, KPNA2, H2AC19, MTA2, PPP6R1, CDC42SE1, DRG2, CNN3, DERL3, LEMD2, TOM1L2

Column: NIHMS2052781-supplement-4.xlsx-22Rv1_15_Both_in_CPSF1sh-DPAC_Both_genes_for_22Rv1
Genes (13): FASTKD2, UBAP1, POLR1G, CAMK2D, FKBP3, BRAF, UBE2G2, C11orf58, ARF3, DTWD1, CDC42, ABLIM1, GGA2

Column: NIHMS2052781-supplement-4.xlsx-22Rv1_14_Lengthened_in_CPSF1sh-DPAC_Lengthened_genes_for_22Rv1
Genes (9): BAIAP2, BCCIP, PDCD2, USP9X, TMEM237, DYNC1H1, TSR1, ENAH, GOLGA3

Column: NIHMS2052781-supplement-4.xlsx-LNCaP_Intron_937_UP_in_CPSF1sh-Unnamed_6
Genes (874): DNAI4, MPC1, NDUFA10, BMPR1B, UQCC3, MROH8, CATSPERB, TLN2, MSTO1, CASP8, CDH8, SDK1, PILRA, PAK1IP1, PTPRT, SEC11C, GRHL1, LMNTD1, MUC20, RPL27A, MXD1, NUP88, H2AC6, ACTR6, HUS1, TTC33, KCNMA1, RHOF, STK32B, PRKG1, CADM2, TTC5, SFMBT2, GNAI1, DNAH3, RPS10-NUDT3, CDH20, GIPC2, HSPA14, RPS24, CDH18, AHNAK, TMEM187, BCOR, TGFBR2, SYN3, GNGT1, ADHFE1, LYST, FMO4, IQCJ-SCHIP1, TTC14, ANGPT2, ANAPC10, ZFPM2, APOLD1, ORC5, UBE2S, FAM81A, HFM1, SPMIP6, ST3GAL3, RPL31, DDX56, TIMM8A, TENM3, HPGDS, CENPC, BSN, CFAP43, CCDC59, IL6ST, FRMD5, C2orf69, NWD1, CNKSR2, RUNX1, JPH1, SLC22A10, GRIP1, SLC45A2, PAPPA2, NFU1, GARIN1B, GCFC2, SUCLG1, TRPM6, TRDN, CPN1, DHFR, ZBTB10, ITGA1, SLC35G1, BANK1, SCUBE2, ITPRID2, CORIN, NGDN, CPNE3, RBCK1, TFRC, FAM151B, ADGRG7, ANKRD44, HSP90B1, COL4A5, ALPK3, ACAA1, PRDM10, ATF3, PPM1E, MARCHF3, NLGN4X, DNER, HIGD1A, AEBP2, CAPN3, EGLN3, FMN1, ATP5PD, DPP6, SETD4, DGKG, RGPD3, KIAA0825, ABCA12, AKNAD1, NAF1, ZNF208, CPOX, CPNE4, TMEM132D, POTEI, SPESP1, SRL, SLC9C2, JPH3, ADGRF3, MRPS30, SEC14L1, CERS3, PCNX4, TRABD2A, ANKDD1B, SQLE, CHID1, MRPL11, TCHP, THSD7B, JKAMP, LINGO1, PTPRG, KIF26B, SCG5, MAF, ROR2, AVIL, RPP38, TOP1, PPP3CB, ABCA7, C8orf44-SGK3, RPL37A, DAPK3, TRAPPC3L, EEF1D, NOXRED1, LDHAL6A, CNTNAP3B, TMC1, IMP4, TMEM232, DNAJC6, C1orf50, DISC1, TXK, HTR2C, HEATR4, CALN1, EMCN, ALPK2, NOS1, KANSL1L, VBP1, PTS, BRINP1, FCGR3A, MED1, SLC4A8, DNAH11, RNF150, FCHO1, ULK4, MORC4, EBF1, HSD17B4, PKHD1, MGST1, PIWIL2, ESR2, ZDHHC11, CCDC62, ADAMTSL3, PTGFR, SNX7, CEACAM19, STXBP6, PLEKHG1, PDGFD, BRD10, TSGA10, ZNF276, SLC23A1, GRAP2, TRANK1, ZNF546, PTPRM, PCLO, IL20RB, FUBP1, RYR2, PRSS23, SLC39A10, CENPL, ZNF596, SLC19A1, PLAC8L1, ZSCAN5A, CCDC138, NREP, DPP10, ANAPC13, TMEM165, COX7B2, CD96, PAM16, SLC35E3, STPG2, PRR4, RAPGEFL1, DOCK4, ROBO2, SGTB, EXOSC8, ATP8B4, IGF1R, ZNG1F, LZIC, EAF2, CCDC60, ZG16B, DDHD2, CLEC2D, SLIRP, RSPH10B, RAB11A, DNAJC21, NPAS1, TENM1, SAMD3, GMNC, OARD1, ZNF75D, TSC22D2, CCNG2, TACR2, SMIM12, AFF3, L3MBTL1, FBXL14, CCDC102B, RHBDD3, GAB2, TASP1, PLEKHB2, HS1BP3, IL2RA, GNB1L, UTP23, LMBRD1, SYTL2, IL1R1, TOPAZ1, SPATA21, AAR2, PLCE1, KRABD5, CATIP, PSMB5, BLCAP, CMYA5, RFC3, MAN2A1, GMFG, SRGAP3, GRHPR, KCNJ14, RASGEF1B, PCDH11Y, CLTA, DGKB, GABPB1, MRPS28, ZDHHC14, GLIS3, ADPRHL1, GREB1, POP5, TTC23L, VWCE, STK39, SRCAP, H3C12, BTBD16, TACR3, TTC21B, PIGC, CASK, TIAM1, LRFN5, NPC1, LRRC39, ARPC5, ANO4, PLA1A, COBLL1, ARL9, TMPRSS9, PGAP4, SLC19A2, UPB1, MRPL19, POLN, MED12L, GML, PUM3, RGS6, TMEM68, CROT, GALK2, PDHX, MCMDC2, TMEM184C, NEB, ZNF345, CCDC30, UPP2, PPP2R2B, LDLRAD4, KCNN2, MMD2, GPR158, OVOL2, CSMD3, MADCAM1, AHRR, CSKMT, EPHB1, LPIN1, CNGB3, SPDYA, XPNPEP3, TERF2IP, CLIC2, CD6, SP100, PTPN9, MPP1, EXOC3L2, DNAJC9, ERP44, FRMD3, GDAP1, CDH4, MATR3, CLNS1A, BECN1, MTERF1, DIPK2A, SOD2, SGK1, MYRFL, SEMA3C, LEPROTL1, ANKUB1, CUBN, LMO7, LINS1, SNAP91, PDE1C, MC1R, EPHA5, PTPRD, ALG1, DYNLT2, ELOVL7, RPS20, CFAP54, GPC6, DLGAP2, POLE, FKBP5, SPAG16, C9orf153, C11orf71, UQCC5, PEX6, ACAP3, AP1S3, POLD3, TM2D3, XG, DSCAM, NRXN3, GALNT13, REDIC1, FCGBP, ELL2, H4C15, ADAM32, LRRC23, DNM3, EIF3H, NHS, PIEZO2, DNAH10, EPHA6, DHRS7, BET1L, SLC1A3, H4C14, CNDP2, SRFBP1, BAIAP2, ADGRE3, HDDC2, GRIN3A, CCDC83, ASCC3, CLDN12, NEK11, FAM184B, TGM3, LRRC69, MAML2, BAX, WWTR1, ZNF775, PDE1A, ST6GALNAC3, RHOU, CTNNA3, PCDH11X, LRRIQ3, DNAH8, TG, PEX5, GPR137C, MARCHF10, SOX6, SLC35F2, MRPL33, HSFY2, MAP3K13, IWS1, DPY30, ATP6V0D2, HSF5, MLH1, FXN, SGTA, NCOA7, ERI2, PIP5K1B, CRB1, MFSD11, EYS, PLCL1, NUP210L, CENPN, BOLA3, RXRA, BACH1, PTAFR, FAM222A, DHX29, C2orf15, COL4A6, SNRPN, CELF6, CFAP70, LNPEP, DKK2, RRP36, MPHOSPH9, NCALD, CNIH3, TAFA1, ZSCAN1, SNURF, ATP5MC2, TMEM223, SYNE1, PPIA, INO80D, PITPNC1, SLC27A4, SLC9B1, MCTP2, GABRB3, C6orf52, CLSPN, PEBP4, MID1, PPP1CA, CNTNAP3, POLG2, RYK, PSTPIP2, DGKI, LAMB3, OBI1, TAX1BP1, ANKRD29, TMED3, FAT1, CYCS, AGBL3, CFAP53, THOC3, TOR1AIP2, CFAP161, DCC, MSH4, LINGO2, TERB1, CNTN5, DAZAP2, C16orf95, CLBA1, PIGL, MPRIP, SLC22A16, SNAPC5, ID2, PPP1R42, SACK1E, RASGRF2, ZNF705A, SORCS2, AK9, RNF13, DHCR7, GOLGA8M, DNAH6, NIFK, ZNF195, CCDC92, COLQ, MSRB3, EPB41L4B, HAVCR2, WDR4, RFX8, ESCO2, ACTN1, DIO2, AKAP19, CERS6, GPR137, ARFGEF1, PCBD2, ZNF763, NEK10, MKRN3, CA13, H2BC5, IMMP1L, MYOM1, RNF144B, KIDINS220, CFTR, PTPN21, TWIST1, GGA2, HS3ST4, RANBP2, HAGH, IGSF1, KAT7, CCSER2, ACSL3, RNF128, TPRN, ARPC5L, BNIP3L, NFE2L1, KCNE1, LACTB2, WDR45, GSTCD, GPR156, CRACR2A, ERICH1, SLC35F5, ALDH1A2, TSACC, MAX, ARHGAP30, NCAPD3, ZNF98, DDR2, DPH5, AGBL1, SLC9A9, STAG2, PTGR1, DLG2, ABCA13, ARHGAP15, TEKT5, SGCD, DNHD1, PDE11A, TIAM2, EIF2B5, URI1, UNC79, SH3BGRL, DEUP1, ABHD18, OIT3, DACH1, CDKL3, TSG101, GPATCH2L, TAF10, WDR88, TRIM74, FKRP, HSD17B3, GPR135, LPIN2, FSIP1, CYREN, PACRG, HBG2, OSBPL10, MRPS22, TBC1D28, MYH15, EPS8, ZNG1E, TCOF1, BMX, IMPA1, LAMA3, FBRSL1, KANK1, CDH23, ABCC2, ROR1, PCCB, DDIAS, MAOA, MUS81, PI4K2B, PDZD2, CPA6, IQCN, TLL2, SMAD6, LAMC1, SH3PXD2A, AP1B1, SFXN5, PI4K2A, TMTC2, ZNF709, RTN1, ZNG1A, PCDHGA1, MED21, SLC26A3, PRAG1, BET1, POLH, CHODL, PRKCA, IGSF11, ZNF397, PDE4DIP, HIBCH, MTFR1, ATP9A, TCEANC2, KLHL24, NRG4, GPC5, METTL9, AKAP6, GRIA3, FAM110B, METTL6, ARHGEF2, FPGS, FAM135A, PDCD11, MITD1, PTH, PCYT1A, UQCR11, RGPD2, LSAMP, PSD, MYO1B, ZBED5, PTPRN2, TAP2, TRMT44, ANKRD45, SMC6, PYY, TRIM4, GP6, CROCC, FMO5, CDH3, DCST1, RARB, ZNF429, VAMP3, ADCY10, FAM227B, RUNDC3B, PRPF40B, NDUFAF6, MYL6, TRAF1, MFSD1, CENPA, APLF, LRGUK, ZNF28, RCC1, CLVS1, CACNA1C, TMPRSS11A, KCNAB1, PLCD4, ZCWPW2, ZNF248, RXYLT1, SGK2, C17orf75, RAPGEF4, NUP188, SLC25A10, C2orf76, FHIP2A, PTN, KCND2, ARHGEF3, POTEF, JAK2, MAP9, ST6GALNAC5, TRIM73, EDA, B3GNT5, CNTNAP2, SDHD, ZNF385B, NNMT, RIT2, CSPP1, FAM185A, SH3RF3, NPAS3, CCDC137, TRPM3, CACNA2D1, SMIM11, ADAMTS6, RGS5, MAPKBP1, MBOAT2, DZIP1L, TXNDC16, ANKRD42, NPW, FSD2, RPS29, EFCAB8, TPRG1, RPS9, SLC7A9, CHST11, ANKRD30BL, LAMA1, MTHFD2L, MAP2, CNTNAP4, USP15, MMS22L, ESRRB, MTERF4, TBC1D8, ADGB, COG6, TTLL4, RALYL, CA5B, AGBL2, API5, C19orf18, LIN52, ABHD5, ZYG11B, YBEY, NCKAP5, SLC25A46, ATRNL1, ARHGEF6, GAS2, OSBPL8, ASAH2B, AASS, GNAQ, WNT2B, ARID5B, HERC3, N4BP2L1, BRD8, EFHB, HS6ST1, ZFP82, CCDC175, FLACC1, LAT2, ERMARD, ZNF585B, H2BC18, PPM1H, CLDN11, COL14A1, FOXK1, SAR1B, CRK, KDM4C, DNAH12, DCT, CHMP6, ZNF706, YAE1, PID1, IL40, EPN1, AMZ1, RUNX1T1, CCDC141, RGPD6, CEBPZOS, KATNAL2, GRIK2, MCPH1, CFAP141, MKLN1, STXBP5, RPS27L, CUEDC2, DOCK3, TVP23A, LOXL2

Column: NIHMS2052781-supplement-4.xlsx-LNCaP_Intron_701_DOWN_inCPSF1sh-Unnamed_6
Genes (694): POLR2A, N4BP2, CRACD, HSBP1L1, MR1, ZC3H7B, UACA, STC1, SLC25A33, KMT2A, KLHDC3, SMN1, PGPEP1, VWF, ZMIZ1, SULT1A1, SUSD4, TMEM143, RPRD1A, CBFA2T2, CDC123, FBXO9, PIK3C2B, PTPN12, PIK3IP1, CUEDC1, TP53BP2, POM121, FLYWCH2, RPRD2, SYNRG, RBM47, POFUT4, PIP5K1A, HACD3, UGT2B11, TTC7B, POGZ, SLC22A3, PLD3, NASP, NLGN1, RNF24, ADCY6, MYO6, TRIM5, RILPL2, GDPD1, PRKD3, RGS12, SOS1, HIBADH, KCNK1, IFT81, RASA4B, PTPRF, GDI2, B4GALNT3, TLE3, CAMKK2, DIXDC1, CSNK2A1, PPAT, RBM26, SUDS3, MEF2D, RABL6, SEMA4B, NR1D2, BPTF, PRKRIP1, OSBP2, TMPRSS2, NETO1, TEX36, KIAA1217, SCD5, SRC, ZSWIM4, PLEKHB1, MARF1, GOLPH3L, KMT5B, DOK1, SLC1A1, ZP3, SAFB, ABHD8, RC3H1, ZRANB1, ZC4H2, PPP2R2D, KHDC1, SNED1, ESRP1, BMAL2, MPZL1, KMT2C, ARHGEF38, TCF3, PIK3CB, ADAM17, MAP7D1, PREPL, B9D1, NPIPA7, LTA4H, TRERF1, SLC44A4, RCAN3, RIMKLA, IGSF3, PDIA3, AK3, ARHGEF11, WDR31, ZNF573, TDRD7, EPHA3, FDPS, NIPSNAP1, KMT2E, PKP4, PYGB, SI, DTNB, ZNF600, RBM6, ZNF462, TLL1, EHF, TMEM181, ABAT, ESYT2, FAM219A, BTF3L4, PIK3CD, WNK2, ST7, GREB1L, HNRNPH1, YEATS2, EIF4G3, UBE2I, RNF43, PFKP, PDE7A, PEX1, RALGAPA2, AFMID, PITPNA, ZCCHC24, NVL, NFE2L3, UCK2, RAB30, YAP1, PELI2, PPP4R1, PPARA, DENND1B, YIPF4, TOP6BL, PRR16, PRIMPOL, HPN, EHMT2, LIMA1, ACTR1B, CCDC112, ZNRF1, PKNOX2, ABL2, KIAA1549, CDH1, MAPT, CCT3, C2CD2, TBC1D9, S100PBP, LTAP1, LRRC7, BICRAL, DDAH2, PLOD1, BRAF, LRCH3, LRRC61, BCL7C, JMJD1C, CGREF1, UGT2B17, BRCA1, CCDC134, P4HA1, HGSNAT, ZMYM5, PDE8A, TRPS1, PRKAA2, DPY19L3, JOSD1, HID1, CFAP263, SLC22A23, SULT2B1, AADAT, SMPDL3B, ICA1, CPNE7, KDM3B, ATG16L2, AIDA, TP53, STRN3, RBMS2, SEPTIN6, VPS54, NPAS2, MIA3, TMEM45B, UBE2D3, EBPL, DNASE1, RAB11FIP1, DHRS3, BCHE, NAALADL2, HDAC7, QSER1, GIPC1, LGALS8, SLC7A1, TOGARAM1, YTHDF2, YY1AP1, NPRL3, STRBP, UTRN, SRSF4, LIN9, FBXO28, ARL17B, C11orf65, TMEM67, PARP8, RAPGEF5, PHF21A, NIPAL3, OLFM2, SCCPDH, TBC1D19, FGF13, ATN1, EIF4ENIF1, RAPGEF2, EVC, ACSS2, MACROH2A2, CNKSR3, SLC16A7, RASSF3, TAF12, BLVRB, DCAF8, PGRMC2, TIMP2, GOLGA8A, LMF1, RNF216, EMP2, ARMH3, DRC10, TBL1X, ENAH, NMNAT3, FN1, PIK3R3, AR, NBPF15, XYLT2, LUZP2, EPCAM, DOCK6, DIO1, LEO1, RILPL1, NBPF12, NRG3, RHPN2, XRN1, LRRC75A, KDM2B, EGFR, WDSUB1, PLCH1, DBN1, TSPAN15, THEM4, CAST, CANX, FADS2, DOC2A, SIMC1, PTK2, MSL1, ERGIC1, RPS6KA5, PHGDH, VPS37C, COPA, RIMS1, GOLGA6L10, OBSCN, PIK3R4, FAM114A1, ZNF133, NELFA, GYG2, RHBDL2, PGAP2, PDCD6, BCAT2, RAC1, GATAD2B, OXSR1, GGCT, EFCAB7, CTDSPL, JDP2, SETD5, NUCKS1, MTF2, TRA2A, IPO9, GALNT7, FOLH1, SPACA9, PARP4, ATP11A, IKBKB, ADARB2, ADCY3, SREBF2, SUZ12, RAD23B, BDH1, AKAP9, SIK3, FBXL4, BCL9L, UBE2E1, SCNN1A, BICDL2, FBXL19, PGK1, BIRC6, ARHGAP10, ARHGEF16, TULP4, FHIP1A, AMPD3, FAM117B, XPOT, GTF2IRD2B, KYAT3, TAF11, OPHN1, C6orf62, CDCP1, ZNF827, SELENON, GALNT1, BRWD3, CDH26, RFX3, PCED1B, RNF138, RIN2, STAP2, MTCL2, NAV1, TPTE2, SREBF1, PPP1CB, NIBAN1, PLEKHH1, P4HB, RASSF5, CCNI, DYM, NIPSNAP2, CMIP, NUP210, ADGRL1, SCNN1B, EPB41, DCLK2, KDM6A, TMEM248, RGL1, PRKACB, SLC49A4, PLEKHO1, IDNK, RBPMS, RTN3, SEC24D, CDYL, DENND6A, NLGN4Y, TECPR2, KCND3, ZNF670, BNIP3, ANTXR1, ACOXL, REEP3, P2RX4, CBLC, TVP23B, SLC16A14, HIVEP2, CDK8, POLR2J2, IL15RA, SLC6A11, PFKFB4, NMU, FARP1, SOX4, PSD4, TBX1, TRIT1, UBA3, PPP1R9A, CLYBL, TARS3, ZNF14, GPR137B, CLPX, MINDY3, TMPO, TOX3, MARK1, TEAD2, SMN2, PUM2, PBX1, LRRIQ4, OCLN, GPR176, MAST1, ZNF274, TNFRSF10C, MAGI1, LRRC4C, STK38L, MMP16, SLC16A1, MGLL, EMG1, LARP1, ITGA6, SMYD3, EFCAB13, UGT2B15, NRP1, PPT1, GPHRA, ATP1B1, COL6A2, STXBP1, XBP1, CTDSPL2, FOXRED2, CSTPP1, USPL1, NUDT4, TTC28, CNST, HS6ST2, PATZ1, CDH12, RORC, SLC12A9, ATP2C2, SCAF8, WDR35, DTNA, PYGO1, ATAT1, KANSL1, ERI3, CBX1, BACE2, FBXO16, DHRSX, NME7, ATP8B1, ADGRG4, CACNB2, SPATS2, SLC16A10, BTN2A2, CSNK1D, TERT, PHF12, KLK3, PHC3, RALGPS1, SQSTM1, FAM222B, PDAP1, ANKRD46, NQO1, SORL1, RBL1, DHTKD1, DENND4C, CAPN2, BDP1, AGO4, ASMTL, TMEM98, KNDC1, MARK2, EFNA5, RAI14, ARHGEF10, TICAM1, ATXN1, CABLES2, MAPK8, SENP6, YPEL1, NDE1, AIG1, MGST3, GGH, NUP93, DARS1, NBPF11, LITAF, ELAVL1, LCORL, ZNF84, ARGLU1, UBE2H, SPICE1, ST6GAL1, MFHAS1, PKIG, GNG4, TUBD1, TRMT61B, BCL9, NSMCE2, CCDC14, TMEM123, ASAP3, LRBA, KRIT1, KATNIP, DNMT3A, INSR, UTY, ST3GAL1, FZD6, UHRF2, FLAD1, ZNF738, GKAP1, ZNF808, FUS, SAMD8, LATS1, ECHDC2, GPI, RNF217, TTC6, LRRC49, PIGB, MGA, RPH3AL, SRPK1, ZNF780B, ATRN, ARHGAP44, GALNT11, RIPK1, LDAF1, CYTH3, PTK7, CDON, RAD51B, PRMT7, GPR161, ARHGAP6, SSH1, CSNK1E, GRB7, TMEM168, MRPL23, MXI1, ARK2C, TET1, GRB10, TJP3, AP2A2, CBR3, B3GALNT2, SLC27A1, YWHAE, ABR, LRIG1, ZNF844, ENOSF1, ASS1, SH3D19, TLE2, ASPH, GTF2IRD1, GARNL3, ACSL1, RBBP4, RC3H2, MTR, KDM5B, RIPOR2, MAP2K5, DLG3, RYBP, PHYKPL, CCDC57, COLEC12, EFNB2, AGO2, GNPAT, RNF11, MLXIP, TFPI, TNKS, TBL1XR1, HDAC2, TNFRSF19, PRRC2B, NCOA1, STX4, SRCIN1, COP1, HNRNPD, ADNP, NPIPA8, SRP54, SORBS2, ZNF106, LRIG3, NFAT5, ZNF362, TNRC6A, ZMYND11, MZF1, DSTYK, MCF2L, REPS2, CERS4, PRKD1, CABLES1, CARS1, PTBP2, NADK2, NAALAD2, KLK4, HIP1, ARFGEF3, IL1RAPL1, TCF7L2, ZMYM2, ABHD2, MAP2K6, NFIX, RBM39, C20orf96, IL4R, UBE2B, ASAP2, GMPS, SGSM1, C1RL, TMEM245, RAB40C, AFF1, IBTK

Column: NIHMS2052781-supplement-4.xlsx-LNCaP_CDS_184_UP_in_CPSF1sh-Unnamed_6
Genes (182): GPR158, HSPH1, BRIX1, XRN2, KIF21A, NEDD4L, IDI1, BZW1, HSPA4, TIMM44, HNRNPDL, TOR1AIP2, NSMCE4A, REXO2, TUT7, GSPT1, DDX24, RWDD1, NOP58, SEC11C, MRPL1, ZNF326, ARID5B, SMAP1, SLC39A10, MSL3, TERF2IP, PTPRM, ZRSR2, KRCC1, CDC42BPA, CAPNS1, PHAX, BANK1, DHX29, ZFAND2A, CEP350, BMX, SSB, PPFIA2, KCNN2, DCAF6, APLP2, NOP56, POLE3, MYH15, PKNOX1, DHX9, YTHDC2, PUS7L, ZNF385B, MAP9, PSMA7, CDKL3, SBDS, PA2G4, TGS1, ZCWPW1, DDX21, SYCP2, FAM111B, TIMM21, HSPA4L, EPHB2, SH3RF1, NDUFAF2, GUCY1A1, BAZ1A, COBLL1, SLTM, PIK3R3, NIFK, ASRGL1, ZNFX1, KMT5A, XRCC5, PPP1R7, LACTB2, ASCC3, LTV1, NPIPB15, EBNA1BP2, EIF4G2, CLSPN, SP100, MAP1B, DNAJA1, DHRS7, WDR3, TRMT6, POP1, GULP1, RGPD3, PCLO, PPA1, HSPD1, POLR1F, ELL2, IFRD2, ACSM3, RANBP2, MAP7D2, LACTB, KIF5C, PAPOLA, RBBP6, TRIP11, TPM1, MBOAT2, MPHOSPH10, CNGA1, DNAJC2, RGPD1, TDG, CHORDC1, NEBL, FAT1, USP47, KRR1, CSPP1, PCF11, PHF14, SAFB2, DST, CDK1, CBX5, CCT6A, PAK1IP1, OSBPL8, DDX1, POTEE, CCT2, RYR2, FAM204A, PSMD1, THAP2, HMGN5, POLR1D, PDCD11, REV3L, ZNF267, CSTF3, FYRD1, TMEM87A, PSMA6, MBD2, RXYLT1, ELOF1, PCDH11Y, HSP90AA1, WHAMM, NETO2, RGPD6, LSG1, TRMT10C, RGPD5, XPC, GNL2, ASNSD1, NEB, ENOX2, CCDC83, RGPD4, EXTL2, TOP1, NEK1, TTN, LAMC1, DSTN, SRP68, PCDH11X, TUBGCP5, TRMT10A, RASSF8, CNGB3, FKBP5, HMGXB3, ITPRID2, ZBED11, UTP20, TLN2, VRK1

Column: NIHMS2052781-supplement-4.xlsx-LNCaP_CDS_162_DOWN_in_CPSF1sh-Unnamed_6
Genes (160): DSP, COX20, TLK1, TCEA3, SAP30, CDC73, RPL34, SELENOP, RNF213, TMOD3, ZC3H6, ETV3, SLC16A3, NCOR2, NFE2L3, KDM5A, KMT2E, PKP4, CLMN, UBE2Q1, CTDSPL2, TCEAL6, RPL4, THOC2, DDX11, STEAP1, NCAM2, NAALADL2, MNX1, CFAP251, CBX4, PRUNE2, MYSM1, IMPACT, UACA, XRN1, UQCRB, PPP2R5C, TES, AKAP12, RPLP1, NDUFS6, IRF2BP2, RAI14, HDGFL3, CGNL1, KIF14, GALNT7, TCEAL3, MNS1, KIAA1586, RAD21, SMARCC2, PNISR, PTPN12, PKIB, EPB41L2, CENPF, TRPS1, CENPE, THOC7, FAM13A, SETD5, RHOBTB3, FAM184A, P4HA1, ARHGAP6, BRWD3, BEX2, HP1BP3, MAN1A2, PBXIP1, TET1, ASAP2, BNIP3, ANP32E, SCAPER, TANC1, RPL12, IFT81, RPS8, KDM3A, SEPTIN6, PCMTD1, ZNHIT1, KIF15, MIA3, ACBD6, DLGAP5, MYO6, PLCB4, LUZP2, PAK1, ZKSCAN1, CCP110, SH2D4A, AEBP2, MTREX, JMJD1C, RIMS1, PRDM2, CLSTN1, HEBP2, TTC6, CFDP1, SIRAL2, CCSAP, ZNF337, DHX40, RPL13, CEP170, TPR, CDCA7L, BDP1, PSIP1, GOLGA8A, ZNF292, RPL14, EIF2A, SNRNP27, S100A13, DARS1, WASF2, ST7, TFPI, CAST, HMGB2, TXNIP, MAP3K21, TCEAL1, KDM5B, MYEF2, CHLSN, NUCKS1, HLTF, ZBED6, RPL24, BARD1, ASPH, PHF3, TBC1D8B, TTC19, SVIP, EIF4ENIF1, NSD2, LSM14A, VEGFA, SLC16A1, PRR11, SERBP1, TCEAL5, PER3, ANP32B, KLK3, FKBP11, GOLGA8B, SYNE2, RPL10A, ATP2C2, RGS10

Column: NIHMS2052781-supplement-4.xlsx-LNCaP_10kb_866_UP_in_CPSF1sh-Unnamed_6
Genes (842): CYFIP1, SUPT6H, SEC31A, FOXD4L5, PMS1, USP54, RXRA, SRM, FKBP5, HK1, ZNF30, DAP3, RIT1, UTP15, ZNF780A, DRAM2, MOCOS, PNO1, CNTROB, UGT2B28, TGS1, SETMAR, COPS4, C6orf62, TET3, CHCHD3, ENPP5, TTC8, HMGXB4, TMEM14A, ZNF441, RPS8, MPRIP, UBE2R2, CKAP5, CHMP7, DAPK3, TMEM33, CNDP2, H4C8, HSP90B1, ANKRD46, DAZAP2, VOPP1, HSPH1, RCC1, RPS20, BLOC1S6, CDC25A, GDI2, PEBP1, UQCC5, UBR3, RNF7, ZNF248, ZNF24, FADD, RPL18A, GNB2, IFNAR1, H1-10, ACTG1, LACTB2, ALDOA, MME, KRT10, ZFAND5, MAGT1, MKLN1, CCZ1B, PDHA1, NSA2, TPCN1, DUSP3, ACTR10, C6orf120, MPV17L, PSKH1, LAMA3, DSG2, DNAAF5, SLC3A2, ACTB, GAMT, TPR, TMPRSS2, RPL23, JAGN1, SDHD, CSNK1A1, AP1M1, MGAT1, MICU2, DHFR, RNF145, SERP1, FAM229B, SPTSSA, CHD1L, LCMT2, PIP4K2A, MTPAP, ARHGAP11B, NOMO1, DR1, WASHC5, CWC22, IRAK1, ZNF32, MTMR3, DYNLT2, ZNF180, INTS6, WSB1, ATP5MJ, ATP23, ZNF721, PPP2R1A, ZNG1B, SLC25A36, NSMAF, WBP11, NLK, ABHD5, AASDH, CYREN, GALNT10, GLMN, PEX11B, EIF1, DCTN2, MFSD8, TFPI, TPP1, SLAMF6, TRIM35, ITGB1, PEX2, UTP20, TXNIP, LNX2, TRIM33, PSMB1, RTL8A, RPS16, CAMK2D, GTF2H1, ZNF445, H4C12, ARF4, HGD, ZNF85, CD99, SMAP2, ALG14, RNPC3, C6orf89, ESYT2, AP2S1, TRNAU1AP, CFAP69, PCYOX1L, STARD5, ARV1, DDB2, SRSF4, MRPL15, RAB21, ZNF500, MFF, AK4, GART, KARS1, RPS6, TRPM2, GTPBP10, ATP6V1F, BCAS2, PDHX, RMI1, DDX41, PRPF4, ZNF267, MCM4, YTHDC1, TTC13, GHR, MRPL36, CLDN4, EIF4A3, BAMBI, DNAJC2, ZNG1E, PUM3, SLC30A9, PIGL, MMADHC, MED17, RABGGTB, SKIC8, MEGF9, HELLS, EIF1AD, BRIX1, PDRG1, H2BC21, FHIP1B, PNP, RNASEH2B, ZMIZ2, COBLL1, DYNLL2, EPM2AIP1, ERI2, POLR1C, NOMO2, TMEM138, CALD1, ZWINT, PARP11, STAT1, ZSWIM7, CHMP4C, LTAP1, SCO1, PLEKHJ1, LONP2, SLC39A10, SNRNP48, NRP1, PLA2G4F, ARIH1, TXNRD1, ZNF746, BEX3, ICE2, CSKMT, SERINC5, GPI, TBC1D25, GNAI3, TMEM42, CELF6, PCDHB5, SYAP1, CRK, CLEC17A, RSL24D1, TXNL4A, H2BC18, NINJ1, DNAJC21, BAG3, TMEM126B, COX11, DNM2, GHITM, CKMT1A, ADIPOR1, RPRD1B, HSPA8, EIF3E, NDST1, NOTCH2, MDM2, ZNF287, MAOA, NLE1, UQCRH, AKIRIN1, SNRNP40, MAP6D1, MRPS33, HNRNPH1, IER5, DCP1B, ZNF33A, SRGAP1, XXYLT1, ARPC2, TRMO, WIZ, METAP2, EXOC5, ARK2N, ICMT, CCT5, RPS15A, ZNF277, SETD5, ALPK3, ZWILCH, TAF1D, GADD45G, COX5B, PTDSS1, H2AC6, GBE1, LRRC3C, PHLDA3, RCN2, MYC, CD320, RPL32, SPCS1, WASHC2C, POLR1A, DNAJB13, DPM2, SECISBP2, BAZ2A, DTWD1, PRDM15, SRRM1, BCL2L1, NUCLEOLIN, DDX17, PPP1R10, EMC6, CITED2, GNL3, RPL3, EIF4H, USP15, CRCP, RPS27, IL20RB, CNOT7, CCDC62, CKB, C1orf198, MYO10, CHRAC1, BCAP29, SON, ANAPC10, TDP1, GOLGB1, TAF15, PPM1E, CDC42BPB, PDCL3, RNF126, KEAP1, MRPL17, DNASE2B, GIN1, TJP1, DDX56, IFT56, BRCC3, SPON2, ZNF408, ADK, HSPA4L, NSUN2, CHTF18, PFKM, SLC4A1AP, CISD2, NDUFA9, UBE2N, DDX24, PHAX, RPS29, FECH, POLR1D, BMPR1B, MTARC1, USP40, GLUL, UBAC1, SLC25A38, TUBA1C, RTL8C, COPS8, NOA1, RAP2B, FAM219A, EEF1B2, MINDY3, NSFL1C, USP38, SLC6A7, PPP3R2, PHF20L1, EID1, CMBL, BICD2, QNG1, PARP16, SUPT16H, ZNF697, TRIM25, RNMT, BOP1, PARL, DYNC1H1, CSNK2A1, TRMU, TARDBP, GAK, COX18, RPTOR, EIF4E, POTEB2, CST3, C1orf116, EPC2, ELP4, TIMM21, PPIF, TRIM24, AQR, FYRD1, RPSA, MIEN1, SLC31A1, MPLKIP, HOMEZ, KANSL2, MAP2K4, SMARCA2, MRPL57, NAA50, INHBC, LPXN, PSAP, TMEM50B, ARHGEF11, MRPS28, NUBPL, PLEC, RHOB, PRAG1, USP8, MUC20, RBM8A, CDK4, TKT, LRRC41, COX7A2L, CDC5L, TRAF4, NDUFS5, HMGB1, HERPUD2, RSPH10B, SRP54, FAM120AOS, PRCP, MPC2, FAM47E-STBD1, RPL18, MAPRE1, PLPP1, MACO1, CBX5, RARS1, KIF11, AIDA, CLIC2, TTC23L, CAND1, PPP4R3A, ALYREF, PDCD11, UBC, CCDC83, ATP5PB, BPNT2, ZNF777, SF3B5, EEF1A1, SRD5A3, EEF1A2, ATXN7L3B, SHISA4, ZNF461, MRPS12, TMEM201, PTGES2, PSMD4, MYBBP1A, CAPRIN1, ACTR1A, SRPRB, BBS12, S100A11, TXNDC16, GLRX2, GTPBP4, TOP3A, GRHL2, TPT1, F2RL1, RPL14, GALNT3, ABCE1, TIMM23, ATF1, PBDC1, MARS2, NFKBIA, HNRNPA1, RPS6KA1, CCDC174, NCAPD3, ZXDC, MYH9, EIF4E2, H2AC15, FKTN, SRSF3, KIF5B, NARS1, YOD1, C4orf36, PAK4, FN1, SNRPB, TBC1D3G, CPSF2, TBC1D20, PSAT1, SCAP, KCNN2, HSP90AA1, RTRAF, PLEKHA5, XPNPEP1, EIF3I, BTG2, H4C4, TIMM10, GYG1, UCK2, TMED3, ZFAND2A, KPNA4, ZFP2, OXA1L, TASOR2, SESN1, GLUD1, ADAM10, UBE2A, PTGER4, PCID2, RELCH, CLCN2, ANAPC13, DNAJB5, RINT1, PPP2CB, SLC66A2, TRIM27, C11orf58, ZNG1A, ZNF773, NOMO3, SCYL3, PSMC4, ERH, SNRPA, ARL2BP, RSL1D1, KPNB1, ZNF385B, HSPD1, PPA1, RAD50, RPL37, CCDC18, VPS8, ARMCX3, ACACA, DPP7, ETV7, KIAA2013, GUCY1A1, COQ7, PUS1, POGK, GYS1, DHCR24, MAGEA3, ESF1, MARVELD1, NIFK, ZNF217, ZNF787, TMEM203, BFAR, HNRNPK, ACRV1, CCT8, UBB, DHRS7, IL9R, SNAPC5, CLTA, SQSTM1, DCTN4, MSH4, RTCB, TMEM59, AP1S1, SVIP, DEXI, SLC25A3, GTF3C6, TRIR, LARP1, H2BC11, CLN8, AFF3, PNPT1, RPL7, RBBP7, EPHX3, SEPHS2, SPINT1, ERRFI1, CHMP3, NUP54, ZNF800, NPDC1, ZFP91, ZNF276, TFAM, SF1, CDK1, RECQL, GID4, SRP14, KCTD20, NETO1, DGKQ, CHORDC1, TOMM70, CBX3, COX10, ARPP19, TNFRSF10B, DLGAP4, ZNG1F, FLNB, CENPL, CUL4A, HBS1L, CIAO2A, KIF1C, STEAP2, PPM1D, AKAP10, PALLD, SLC30A5, TRIB3, ALOX15B, MSANTD4, TXNDC12, ZNF274, H3C6, CKAP4, ARFGEF1, RWDD1, COQ5, CEL, CORO7-PAM16, DYRK2, ZMYM2, RPL13, CLEC4A, DCTN5, GRINA, QPCTL, TSPYL1, RPS3, NCCRP1, RNF187, ZNF829, RPL15, MLPH, PTP4A2, NOP56, STIM2, ELAC2, CLEC18B, RPS14, EIF4A2, DSC2, TMEM267, TMEM39A, ZNF239, CISD1, RPP40, CTDSP2, LIMCH1, PIK3CD, AR, WDR75, ATP5F1A, PEX14, CCNB1IP1, H2BC26, CHCHD4, TIGAR, ZNF596, SACK1H, TIMM9, SOX4, FAHD1, NFIC, MTMR2, SRSF2, LGALS4, MESP1, FZD5, HSPA9, SRP68, FBXW5, FBXO22, SNX2, CCNT1, SRPRA, DCTN6, MED23, CCNG1, EEF2, ACO2, SIPA1L2, LDHA, FIZ1, MCPH1, NIPA2, ABCC4, PPP2R2A, TRAP1, GNB1L, SMIM15, TTC21B, ABCA12, THOC3, SMAD4, DNAJB4, RPL34, BRDT, RPL6, ZNF326, SETD4, ZBED8, ZNF577, TMEM250, CALU, MCL1, EXOSC3, ATP5MK, COMTD1, FAM193A, NOB1, NUMB, RIOK2, MYO19, MRTFB, WHAMM, NOP16, TSN, PSMG1, REPIN1, NFKBIL1, PAICS, BANF1, PKD1L1, ABCF3, NKX3-1, TMEM140, MTRF1, CEP83, RAB32, PANK3, ASH2L, GGCX, DDOST, SP100, CCDC90B, MAGEF1, CCDC85C, HMGB2, ATP5F1E, NAA20, THEM4, SLC35F6, NPM1, RPL9, TMEM167A, PCBD1, STMN4, SH3BP5L, SRSF6, CCZ1, DESI1, FEM1A, MAN2B2, RNF216, PYM1, HDLBP, SINHCAF, ECI2, DDB1, NPEPPS, FH, PSMG2, RPL22L1, DCAF16, HNRNPDL, P2RX2, HSDL2, MMAA, DUSP1, ARMC10, COPB1, N4BP2L2, SYT4, RPF2, COPS3, NUP155, PRMT3, H3-3A, RPS23, SHROOM3, RPL4, ZFAND1, RPS12, LPCAT3, SACK1D, MBOAT2, GSS, DBT, SLC39A3, SC5D, C18orf21
